Paper: PMC12807941
Gene lists read by software from the paper's tables and supplementary files (Rummagene). Names were converted to human gene symbols, whatever the organism studied; row order is not kept.

Column: Table1.xlsx-Sheet1-symbol
Genes (7): NRF1, DNMT3B, PRKAA1, DNMT3A, DNMT1, SLC25A26, METTL4

Column: Table2.xlsx-Sheet1-gene
Genes (904): MRPS17, CD1B, HLA-DQA2, OLIG2, CXCR1, GPR65, SIRPA, MAPK11, PRR15, UNC5A, FCGR3B, STX3, RETN, FOLR3, PPT1, CCL1, IL27, ATP10D, ZBED2, SHH, DSE, TRIM24, RCAN1, PHACTR1, PFKFB3, TREM1, ZNF774, TLR1, ZDHHC23, TARBP1, SPATC1, ALOX15B, SGK2, ADCY7, SLC22A5, FPR3, TLR5, ROBO3, ERBB3, NFKBIA, DAPK2, A1CF, CD200, CLEC4D, TNFSF18, MMP1, CD84, GPX2, CMTM2, PIK3R5, DCSTAMP, MYO5A, FCAR, ARHGAP10, CETP, BCL11A, SGTB, KCNJ15, VSTM1, PLEKHF1, SIMC1, WDR77, CMAS, NAP1L4, P2RY6, ALPL, UBASH3B, C5orf58, RGS19, FICD, PABPN1, CD82, SLC16A6, APOBEC3A, IRAK3, CLEC6A, OSCAR, ACP5, IFI44, TESMIN, GPATCH1, FES, USP18, CCL2, PRXL2C, MS4A6E, LIPN, EGFL6, TAMM41, KCNE1, VSIG4, HNF1B, RAB42, NLRP12, CAMK1, FHIT, F11R, IPO4, AKAP1, RAB44, SLAMF9, PILRA, KCNK12, OPRL1, GUCY2C, PLEKHG6, CCR1, LRRC25, AIFM1, FSCN1, NSUN7, CTPS2, SIGLEC5, GMFG, RXFP4, MKRN1, DAZL, SCPEP1, EPSTI1, SEC24D, TINF2, OSM, ANXA5, HSD11B1, GPSM3, TWSG1, IL18BP, LILRB3, RGS18, ZNF703, FAM234B, SEC14L1, MAPK13, ZBTB18, HS3ST3B1, P2RY14, HTR7, ADGRA3, CFAP263, IL13, CTSC, TCN2, PTGS2, LAD1, AJAP1, ZNF385A, PRAM1, ADGRG1, HSD17B14, CCR8, CSF3R, SLC6A12, BMAL2, C19orf38, SELP, SLC49A3, FYN, TMT1B, SERPINB2, FAM20A, KCTD12, MT-CO2, NFKB2, MS4A4A, ZNF804A, IRF2BP2, ZPLD1, CLC, M1AP, LRRC8C, LSG1, LAPTM5, FPR2, MAN2B1, CFI, RXFP1, LRRK2, CLEC7A, FERMT3, RASGRP3, DRAM1, SPP1, CXCL6, ADAM8, TNNI2, CD40, AMPD3, NHLRC4, IL31RA, PSAP, C3AR1, MS4A6A, TNPO3, GSDMC, ANKS4B, SLC16A7, ILDR1, CLIC2, MS4A7, IL24, ADGRB2, CHIT1, LXN, CEBPE, VSIR, SLC31A2, LRATD1, DPYD, ADAMTSL4, TFEC, HLA-DMA, R3HDM2, ATP6V1B2, MSR1, RAMP1, IKBIP, NFAM1, NRROS, OTOA, PDCD5, DNMBP, CAPN11, MRO, MANSC1, PDP2, TDRD6, DAPK1, HSD11B2, TOX3, BMP6, FBXO15, POLR1G, CCL3, ACSL5, DEGS1, CYTH4, CTSD, DHODH, GPT2, PDE4B, RDH14, MX2, CAMKMT, HTRA4, EPB41L3, PHYH, SLC2A5, TPSB2, NPC2, WDR59, PDE6B, PLEKHA6, HIVEP3, HLA-DMB, SARDH, CXCL8, ASAH1, CD14, PTGS1, SLC66A3, PTAFR, SUCNR1, TLR8, UST, TMEM273, SLC7A7, ITGB2, LYZ, IFIT3, ETS2, NSUN2, TASL, NTRK1, HARS2, GNS, FMC1-LUC7L2, PRKAB1, PVR, DDAH1, RNF43, SPIRE2, BAIAP2L1, GLIPR1, KCNJ5, ADGRE1, GLT1D1, SPON1, COX17, NME8, HPGDS, PREX1, PEX11A, IL1B, CITED2, SIRPB1, SIRPD, MGAM, TARS2, RELL1, TMEM163, LY96, TMEM106A, LPAR1, EPS8L3, CALML4, ICA1, MCEMP1, STIMATE, CLCN2, MAX, TTLL2, CAMK1G, HS3ST2, MYB, DOK2, HCAR3, TYW1, CLEC1B, FMO3, TFPI2, AMZ1, CP, CYP26B1, ESRP2, SIRPB2, FZD2, TRPV2, EPB41L4B, ZSCAN16, PTX3, PNRC1, ITGA4, GRTP1, TLR2, SSTR2, BABAM2, OAZ2, TFCP2L1, GNA15, ZNF467, MAFB, STEAP4, CHKA, CCL18, SLC2A6, KCNK13, NCF4, C1QA, RGS2, MRPS9, CLEC12B, CALHM6, EMP3, NCF2, NLRC4, HLA-DRA, IGSF21, PRCP, KLRD1, SLC22A16, TNFSF13B, HAMP, USP40, LILRA6, MATK, HMOX1, CCL13, USP7, ARSB, IGFL3, LILRB4, PPARG, PPP1R10, SIGLEC1, CLEC4G, CPVL, CTSL, TPSAB1, SAMHD1, SLC47A1, OPTN, COL23A1, SYT7, STAC, IFIH1, SNX10, RAB11FIP4, HCK, CLEC4C, CXCR4, RMND1, CLEC12A, CTNS, PTPRE, COX20, EPHB2, ADGRE3, POFUT4, SGK1, DUSP1, MR1, SNN, GPR39, TM6SF1, CLEC2B, CSF2RA, ARHGEF5, P2RX7, MAPK12, ACOX2, MICB, LGALS12, IFI6, ATP8B3, CCL8, IFIT2, RAB39A, ATG7, SRGN, LAIR1, MAPKAPK5, TNFRSF9, TMEM86A, SH2B3, ASGR2, CYP2J2, DCBLD1, PDHA1, PANX1, RIMBP3, IHH, LILRB1, WDR5, POMC, PRSS8, CFAP298, SOD2, TREM2, GATA1, MEFV, TRABD2A, ALDH2, CHST11, RARRES1, OAS2, RNF144B, SDS, PPM1M, MT-ND2, CDH17, CD72, DYNLL2, ADORA3, NGEF, HSDL2, ELOVL3, SIGLEC12, EPCAM, GPR34, SLC43A3, IGSF6, FBXO39, MCTP1, EMILIN2, GCNT2, CD300C, CEBPG, FCGR2B, SLC37A2, FHIP1B, CCL7, RENBP, PDCD1LG2, GRAMD1B, CD86, GPHRB, CD163, ALOX5AP, RYR1, MTERF2, TTYH2, KMO, SIGLEC11, RPL14, GPNMB, CCR3, GPX3, G0S2, PHOSPHO1, STAB1, VMO1, C1QC, LILRA5, GPR132, NCF1, MMP12, MS4A3, STEAP1B, MILR1, S100Z, CMPK2, APOE, CDK15, CNKSR1, ANXA1, IL6, IFIT1, ENPP2, CHI3L1, AIF1, FFAR3, RIGI, TNFRSF4, TPSD1, OLIG1, CEACAM4, RNF32, CLEC4A, KLF2, AKR1B1, NAT10, CCDC183, CD70, DOCK4, RASSF2, MAP7, CCL4, SIGLEC14, CASS4, SLC15A3, CEACAM3, HAVCR2, CCL3L3, ELF3, CTSB, PPP1R14D, CCDC117, TCP11L2, DNAJC5B, CD4, A1BG, NPL, HOXB2, TSPAN4, HRH2, LAT2, FABP6, SOX9, PLXNC1, NR1I2, BCL6, PSME3IP1, TMEM192, ADAP2, PLEKHO1, COQ8A, STX19, LIPA, TPBGL, MTHFSD, PIK3AP1, FAM151B, TREML4, DUSP5, EIF4EBP3, SLC11A1, BMAL1, GYPE, HOXC4, CDC42SE1, TMEM26, FOLR2, SLC1A3, LSM8, IFITM10, PPFIBP2, HHEX, HLA-DRB1, PDE6G, CRYBB1, AQP9, TLR7, VAMP5, PFKFB2, PKD2L1, MARCO, S100A12, CNN3, VNN2, ADGRE2, PLA2G4F, MRC1, IFI30, CD59, FLVCR2, ALOX5, GTF3C2, TMC4, SAMSN1, IL11, PPP3CC, GLIPR2, HCAR2, MS4A14, LY86, ATP6V0D2, IFNAR2, HMSD, RILPL2, FECH, CD300LF, ERMN, CXCR2, STX11, CYRIA, CNOT11, CDCA7, CRCP, CXCL5, CSF2, TDO2, LST1, ERVFRD-1, ANKRD1, CR1, CCL11, CSF1, PEAK3, ALK, HMCES, RNF128, FCN1, TACC2, SLN, COTL1, MAP1LC3C, BEST1, RELT, PLEKHO2, LAMA1, GIMAP8, DISC1, CX3CR1, KIAA1549, PFDN6, C1orf162, RNASE6, LYN, NPC1, TNFAIP6, CSNK2A2, PNMA1, C1QB, CLEC4E, LILRB5, RGS10, ITPRIPL2, ZNF671, CDH1, MYBPH, MCUB, ENTHD1, UNC13A, TPO, TINAG, NIT2, HAPLN3, HLA-DPB1, ST8SIA4, SURF6, GPR141, APOC1, LILRA1, GPR85, WNK4, CPNE8, PLAUR, CHST2, CHRNE, FGR, PROK2, SLAMF8, PIK3R2, RNASE1, PGLYRP1, IL10, MCHR1, FOLH1, S100B, MMP3, CD80, NCBP2, EDARADD, CCL4L1, GPHRA, FMO1, NFATC1, PDE1B, TGM2, NECAP2, DPYS, PLD3, HLA-DQB1, TYROBP, USP10, MMRN1, RAPGEFL1, F13A1, NDUFA7, ACOD1, ZNF3, AXIN2, PML, CD36, NLRP1, FGFR3, CLCN5, CALHM2, TMEM140, RASSF4, HOXC9, ICAM5, EVPL, TYMP, MNDA, PTCRA, IGFL2, METAP1D, ATP8B4, CMTM4, THEMIS2, RIPOR3, BATF3, XIRP1, TLR6, FLCN, IL17RA, TMEM52B, ZNF618, FFAR2, CLEC5A, ARHGAP22, CSTPP1, FCER1G, SIGLEC9, DDX31, CD300E, FHDC1, ZNF438, SERPINB9, MYO1F, LGMN, GBP6, WIPF1, CCL23, RSAD2, NOPCHAP1, TMEM184A, HOXC8, SLFN12, GPR183, IFI16, HERC5, KYNU, ITGAM, CAMP, C5AR2, CD300A, COXFA4L2, HRH4, TNNI1, CD300LB, TXNDC15, SS18L2, EID3, LILRA2, ETV4, SIGLEC7, BLVRA, BCL2A1, APOL4, PRXL2A, IFFO1, EVI2A, ADA2, PLEK, IL1RN, MT2A, CNPY2, FCN3, GAL3ST4, GPR137B, ADGRG3, C14orf93, KIAA1549L, SLCO2B1, PIP4K2A, PADI4, IL4I1, SNTN, FPR1, RPIA, ANGPTL4, NAGK, SPHK1, LYL1, C5AR1, FCGR1A, AGK, PEAR1, SLC10A6, RGS1, ZNF263, NLRP3, CYP4F12, FGD2, TSEN2, ST3GAL6, PTPN3, ELMO1, SPTA1, GPR84, SCARF1, HK3, NRIP3, NAIP, TM4SF19, ZNF768, USH1C, CSNK2B, LRRC36, CYBB, LHFPL2, TIPE2, RNF122, DPEP2, CSF1R, TNFAIP2, S100A9, SIRT5, IFI44L, AIF1L, CD83, BAG2, RAB17, TDRD9, ATP1A1, S100A8, CRLF2, PLA2G7, SLC46A2, ACSM5, CD74, SH3YL1, FCGR2A, DUSP16, CD53, ICAM1, SECISBP2, CYTL1, BST2, MMP9, S1PR2, TIAM1, FCGR3A, HCFC2, HEXA, ABCA1, HLA-DPA1, RASGRP4, RTN1, MMP8, CFTR, EPHB6, HLA-DRB5, STOM, PLAU, MX1, CD33, TGFB1, SELPLG, HLA-DQB2, OLR1, CHCHD3, FLVCR1, RNASE2, LILRB2, GGCT, TPBG, SOCS3, B4GALNT3, METTL2B, CREM, COX19, VDAC1, GM2A, SLFN11, ITGAX, TNF, SPI1, CBLN3, TCP11L1, LCP2, C1orf54

Column: Table3.xlsx-Sheet1-gene
Genes (266): ABCA1, GCNT2, OTOA, CLIC2, KIAA1549, PEX11A, TLR6, DCSTAMP, CEBPE, LY86, SLAMF9, KCTD12, FCN3, DDX31, IPO4, SHH, CEACAM3, GATA1, PTCRA, ACSM5, ANKRD1, FABP6, ATP6V0D2, HMOX1, GNA15, MATK, C1QB, MGAM, GGCT, IL10, CDK15, HPGDS, MT2A, ENPP2, STAB1, CXCL5, ADAM8, TFCP2L1, ZNF703, SIGLEC1, MYO5A, AXIN2, IFI6, COXFA4L2, MMP8, FMO3, AQP9, F13A1, CLC, PDE6G, OSM, LYZ, ADAMTSL4, RETN, FSCN1, ADORA3, ETV4, TREM2, HOXC8, EID3, EVI2A, ZBED2, CCL8, KIAA1549L, NCF1, SLC31A2, FCAR, LRRC36, HTRA4, NAIP, HCFC2, LILRB5, RGS18, SOX9, TARBP1, RNASE1, GPX3, RAB44, FPR2, XIRP1, C1QA, CITED2, PDCD5, STAC, GPR84, CLEC6A, PTGS1, SYT7, CD36, TMEM140, TREM1, CLEC4G, MMRN1, TIAM1, CD4, SLC2A5, IGFL3, RGS2, FLVCR2, PLEKHO1, CYRIA, EPB41L4B, TPSB2, PPP1R14D, GPT2, SERPINB2, TTLL2, IL13, MS4A4A, EPHB2, CD70, RELL1, CCL11, ALK, CYP26B1, CCL13, STOM, PDE6B, TCN2, SIGLEC11, RELT, KCNJ15, FBXO39, OLR1, MS4A7, ICAM5, SLC47A1, SSTR2, CCL1, CSF1, ADGRG1, PLAU, IGFL2, MRC1, ADA2, GYPE, WDR77, MAP1LC3C, GLIPR2, BMAL2, MCEMP1, CFAP263, TPSAB1, MS4A3, SLC22A5, HCAR3, LPAR1, COL23A1, TPO, LXN, SPHK1, ZNF804A, GIMAP8, TLR7, GPR183, TCP11L1, FMO1, LY96, GBP6, RASGRP4, DPEP2, KCNJ5, ENTHD1, NAT10, CLEC5A, CYP4F12, SLC37A2, CCR8, CD33, UNC5A, BAG2, RYR1, SPON1, RSAD2, CAMP, TM4SF19, RTN1, HCAR2, GSDMC, FCGR2B, HSD11B2, HTR7, MS4A6A, MMP9, GPX2, SLC49A3, P2RX7, DUSP1, CR1, UST, TMEM52B, C1QC, LRRK2, FOLR2, S100B, A1CF, TDO2, CXCL8, CLCN2, TASL, ATP8B4, P2RY14, TMEM273, RNF43, CSF2, ITGAX, EGFL6, SLN, GPR34, PTX3, CFI, ST8SIA4, TLR8, LGALS12, TNFAIP6, CSF1R, MYBPH, SGK2, EPB41L3, APOBEC3A, TREML4, PDE1B, HAMP, POLR1G, EVPL, SLC16A7, CX3CR1, HOXC9, HAPLN3, CXCL6, TLR1, VSIR, CD163, TSEN2, SGK1, LAMA1, STEAP4, IL11, ARHGAP10, TINAG, SLC11A1, IL1RN, CDCA7, CP, PNMA1, ACOD1, S100A9, BMP6, MMP3, CYTL1, MMP1, TPSD1, RNF32, SPP1, CHI3L1, RASSF2, ERVFRD-1, DPYD, CCL23, VSIG4, AIF1, FCN1, RCAN1, MMP12, CPNE8, ZNF671
